Paper: PMC11588844
Source: Rummagene, which extracts columns of genes from supplementary tables. Genes are given as human symbols even where the study used another organism, and not in the table's order.

Column: 266_2024_Article_4061.nxml-Table_1-Primer
Genes (5): PDPN, PROX1, VEGFD, LYVE1, B2M
